Gene lists read by software from the paper's tables and supplementary files (Rummagene). Names were converted to human gene symbols, whatever the organism studied; row order is not kept.

Genes (15): ALPL, CD36, COL1A1, FABP4, GAPDH, HK2, IBSP, LDHA, LPL, PFKP, PGK1, PKM, RUNX2, SLC2A1, SPP1
Column: 41420_2022_986_MOESM5_ESM.docx-0-Gene
Caption: using QuantStudio 6 (Applied Biosystems, MA, USA). The primer sequences are listed in Table **S1**  Table S1

Paper: PMC9012830
